Paper: PMC11583448
Source: Rummagene, which extracts columns of genes from supplementary tables. Genes are given as human symbols even where the study used another organism, and not in the table's order.

Column: mcgae_supplementary_materials_bbae608.pdf-0-Unnamed_0
Genes (20): SERPINI1, TUBB4A, RAB3A, SNAP25, ARL6IP1, SYN1, NDRG4, NEFL, RTN1, ATP1A1, DPYSL2, SYN2, UBB, STMN1, UCHL1, HSP90AB1, GAP43, RGS4, TUBA1B, APLP2

Column: mcgae_supplementary_materials_bbae608.pdf-1-Unnamed_0
Genes (5): PDE5A, MYB, MKI67, FCGR3B, CCND1

Column: mcgae_supplementary_materials_bbae608.pdf-2-Default
Genes (14): IL24, NPAP1, SMCO3, KRT85, KCNE5, IL5, IL17F, CCL1, TAC4, CCL17, STAC, ZNF366, TNFSF18, PCDHGB7

Column: mcgae_supplementary_materials_bbae608.pdf-2-Unnamed_0
Genes (17): CCL1, SMCO3, IL6, CCL17, KRT85, TAC4, TRPC3, PCDHGB7, NPAP1, IL5, IL24, IL17F, STAC, MLC1, CCDC184, TNFSF18, MEIKIN
